Paper: PMC12856866
Gene lists read by software from the paper's tables and supplementary files (Rummagene). Names were converted to human gene symbols, whatever the organism studied; row order is not kept.

Column: mmc1.docx-0-Gene
Genes (7): ALPL COL10A1 FGF18 GAPDH IHH MGP PTHLH
